Paper: PMC6192642
Gene lists read by software from the paper's tables and supplementary files (Rummagene). Names were converted to human gene symbols, whatever the organism studied; row order is not kept.

Column: pgen.1007667.s028.docx-0-Gene
Caption: final total of 342 genes that were captured and analyzed in the replication set (**S7 Table**)  Targeted capture array probe details for 342 target genes with SKAT-O association p<0.0035 in discovery sample analysis.Target regions spanned 2.05 Mb. Probes were selected from the Agilent SureSelect AllExon 50Mb + UTR v6 catalog, using the same parameters used to select that catalog and extending 10 bases from the ends of each. Targeted intervals are mapped to hg19 (GRCh37).(DOCX)  Click here for additional data file
Genes (311): ABCA4, ABCB11, ABCB6, ABHD13, ACKR4, ADM2, AGAP2, AGBL2, AHSG, AKR1C3, AKR1E2, ALS2CL, AMOTL2, ANKS6, ANKZF1, APOA4, ARHGAP9, ARV1, ATP13A5, ATP4B, AXDND1, B2M, BAAT, BAG3, BBOX1, BEND5, BRD8, BROX, BSDC1, C5AR1, CA6, CABYR, CALR3, CAMTA1, CCDC25, CCDC28B, CCDC88B, CCDC92, CCNI, CCNJL, CD177, CD1A, CDC25B, CDHR3, CDK3, CEACAM20, CENPM, CES3, CFAP46, CFAP65, CGN, CHORDC1, CHRNA2, CHRNB4, CIBAR1, CILK1, CLDN14, CLEC3A, CNOT12, CNTN2, COL14A1, COMMD2, COX6C, COXFA4L2, CRACR2A, CRISPLD2, CSDE1, CTSF, DCAF5, DDR1, DEFB1, DENND2B, DES, DGKI, DNAAF10, DOK3, DPY19L4, DPYD, DSEL, DST, DUSP3, DUSP6, E2F2, EHHADH, EIF3I, ELAC2, ELMOD1, ELSPBP1, EMC3, EML6, EPN3, EXOC3, EXPH5, EYS, FAM111B, FAM151B, FAM221A, FAM234A, FAT1, FBXO10, FBXO47, FGA, FGB, FGF8, FGG, FN1, FNDC7, FRMD5, FUBP1, GABRA1, GJA3, GLI3, GLS2, GNPDA1, GP5, GPC2, GPRC6A, GRAMD2B, GTF2H4, HDAC10, HECA, HIVEP1, HMCN2, HTN1, IFT172, IGSF10, IGSF11, IGSF3, IL20RA, IQCC, IRAG2, ITGB8, JPH2, KCNH8, KIAA0513, KIF14, KIF19, KLHDC4, KRIT1, KRTAP19-8, KYNU, LCMT2, MACC1, MGME1, MICALL2, MIOS, MND1, MRAP2, MST1, MYO1F, MYRFL, NAA15, NAP1L4, NEK3, NFYB, NGEF, NKX2-6, NOMO1, NR2C2, NRDE2, OPRM1, OR10Z1, OR13C3, OR13J1, OR1F1, OR5AK2, OR6V1, OSER1, OSR1, OVCH2, PAFAH2, PAK1, PAX3, PCSK4, PDGFRA, PDLIM5, PDZD9, PGGT1B, PGPEP1L, PGR, PHLPP1, PIGQ, PITPNM3, PLEC, PLPBP, PMVK, PNMA8B, POC5, POP4, POU5F1B, PPEF2, PPP1R15B, PPP1R26, PPP2R3A, PPP3CC, PRM2, PSME3, PSMG3, PTPN14, PTPRF, PTTG2, PYROXD2, RAD51, RAD54L, RASGEF1B, RBM38, RBMXL1, RIPPLY2, ROCK1, RPL29, RPS10, RPS10-NUDT3, RSPH3, RUNX1, SAYSD1, SBF1, SCAMP2, SCNN1A, SDR39U1, SEC63, SEL1L2, SELENOI, SEMA5A, SEPTIN8, SERPINA5, SERPINE1, SERTAD1, SGO2, SH3TC2, SIDT1, SIPA1L3, SIRT4, SLC1A7, SLC25A12, SLC25A16, SLC2A6, SLC3A2, SLC6A9, SLC9C1, SLIT1, SLX9, SMARCA5, SMCHD1, SMYD4, SOD3, SPINK5, SPNS3, SPRR2F, SPRY4, SPSB4, SRSF4, SSTR3, STX2, STX6, SUZ12, SYNGR3, TAGAP, TATDN2, TBX1, TCF20, TCF7, TCF7L2, TCP11L1, TET1, TEX36, TGFB1, TIAL1, TICRR, TIPRL, TM7SF3, TMEM260, TMEM39B, TMEM62, TMEM63B, TMEM63C, TMEM81, TMEM9B, TNFAIP8, TP53BP2, TRABD2A, TRAT1, TRIM17, TRIQK, TRPM2, TTC16, TUB, TUBD1, TXNRD1, TYRO3, TYW2, UGCG, UPB1, USP18, VANGL2, WDR3, WFDC10B, XIRP1, YLPM1, ZC3H10, ZC3H12D, ZC3HAV1, ZNF224, ZNF229, ZNF317, ZNF367, ZNF460, ZNF479, ZNF48, ZNF639, ZNF646, ZNF766

Column: pgen.1007667.s029.csv--Gene; pgen.1007667.s030.csv--Gene
Caption: Table 3, and complete gene-based test results in the replication sample are presented in **S8**  SKAT-O results for 342 genes analyzed in the overall replication sample.Results are presented in rank-order from most significant to least significant.(CSV)  Click here for additional data file
Genes (318): ABCA4, ABCB11, ABCB6, ABHD13, ACKR4, ADM2, AGAP2, AGBL2, AHSG, AKR1C3, AKR1E2, ALS2CL, AMOTL2, ANKS6, ANKZF1, APOA4, ARHGAP9, ARV1, ATP13A5, ATP4B, AXDND1, B2M, BAAT, BAG3, BBOX1, BEND5, BRD8, BROX, BSDC1, C17orf67, C22orf42, C2orf80, C5AR1, C7orf57, CA6, CABYR, CALR3, CAMTA1, CCDC25, CCDC28B, CCDC88B, CCDC92, CCNI, CCNJL, CD177, CD1A, CDC25B, CDHR3, CDK3, CEACAM20, CENPM, CES3, CFAP20DC, CFAP46, CFAP65, CGN, CHORDC1, CHRNA2, CHRNB4, CIBAR1, CILK1, CLBA1, CLDN14, CLEC3A, CNOT12, CNTN2, COL14A1, COMMD2, COX6C, COXFA4L2, CRACR2A, CRISPLD2, CSDE1, CTSF, DCAF5, DDR1, DEFB1, DENND2B, DES, DGKI, DNAAF10, DOK3, DPY19L4, DPYD, DSEL, DST, DUSP3, DUSP6, E2F2, EHHADH, EIF3I, ELAC2, ELMOD1, ELSPBP1, EMC3, EML6, EPN3, EXOC3, EXPH5, EYS, FAM111B, FAM151B, FAM221A, FAM234A, FAT1, FBXO10, FBXO47, FGA, FGB, FGF8, FGG, FN1, FNDC7, FRMD5, FUBP1, GABRA1, GJA3, GLI3, GLS2, GNPDA1, GP5, GPC2, GPRC6A, GRAMD2B, GTF2H4, HDAC10, HECA, HIVEP1, HMCN2, HTN1, IFT172, IGSF10, IGSF11, IGSF3, IL20RA, IQCC, IRAG2, ITGB8, JPH2, KCNH8, KIAA0513, KIF14, KIF19, KLHDC4, KRIT1, KRTAP19-8, KYNU, LCMT2, MACC1, MGME1, MICALL2, MIOS, MND1, MRAP2, MST1, MYO1F, MYRFL, NAA15, NAP1L4, NEK3, NFYB, NGEF, NKX2-6, NOMO1, NR2C2, NRDE2, OPRM1, OR10Z1, OR13C3, OR13J1, OR1F1, OR5AK2, OR6V1, OSER1, OSR1, OVCH2, PAFAH2, PAK1, PAX3, PCSK4, PDGFRA, PDLIM5, PDZD9, PGGT1B, PGPEP1L, PGR, PHLPP1, PIGQ, PITPNM3, PLEC, PLPBP, PMVK, PNMA8B, POC5, POP4, POU5F1B, PPEF2, PPP1R15B, PPP1R26, PPP2R3A, PPP3CC, PRM2, PSME3, PSMG3, PTPN14, PTPRF, PTTG2, PYROXD2, RAD51, RAD54L, RASGEF1B, RBM38, RBMXL1, REC114, RIPPLY2, ROCK1, RPL29, RPS10, RPS10-NUDT3, RSPH3, RUNX1, SAYSD1, SBF1, SCAMP2, SCNN1A, SDR39U1, SEC63, SEL1L2, SELENOI, SEMA5A, SEPTIN8, SERPINA5, SERPINE1, SERTAD1, SGO2, SH3TC2, SIDT1, SIPA1L3, SIRT4, SLC1A7, SLC25A12, SLC25A16, SLC2A6, SLC3A2, SLC6A9, SLC9C1, SLIT1, SLX9, SMARCA5, SMCHD1, SMYD4, SOD3, SPINK5, SPNS3, SPRR2F, SPRY4, SPSB4, SRSF4, SSTR3, STX2, STX6, SUZ12, SYNGR3, TAGAP, TATDN2, TBX1, TCF20, TCF7, TCF7L2, TCP11L1, TET1, TEX36, TGFB1, TIAL1, TICRR, TIPRL, TM7SF3, TMEM260, TMEM39B, TMEM62, TMEM63B, TMEM63C, TMEM81, TMEM9B, TNFAIP8, TP53BP2, TRABD2A, TRAT1, TRIM17, TRIQK, TRPM2, TTC16, TUB, TUBD1, TXNRD1, TYRO3, TYW2, UGCG, UPB1, USP18, VANGL2, WDR3, WFDC10B, XIRP1, YLPM1, ZC3H10, ZC3H12D, ZC3HAV1, ZNF224, ZNF229, ZNF317, ZNF367, ZNF460, ZNF479, ZNF48, ZNF639, ZNF646, ZNF766

Column: pgen.1007667.s032.csv--Gene
Caption: Table 3, and complete gene-based test results in the replication sample are presented in S8–**S11**  SKAT-O results for 289 genes analyzed using functional variants only in the CC5 and CC30 subset of the replication sample.Results are presented in rank-order from most significant to least significant.(CSV)  Click here for additional data file
Genes (282): ABCA4, ABCB11, ABCB6, ACKR4, ADM2, AGAP2, AGBL2, AHSG, AKR1C3, AKR1E2, ALS2CL, AMOTL2, ANKS6, ANKZF1, APOA4, ARHGAP9, ARV1, ATP13A5, ATP4B, AXDND1, BAAT, BAG3, BBOX1, BEND5, BRD8, BROX, BSDC1, C17orf67, C22orf42, C2orf80, C5AR1, C7orf57, CA6, CABYR, CALR3, CAMTA1, CCDC28B, CCDC88B, CCDC92, CCNJL, CD177, CD1A, CDC25B, CDHR3, CDK3, CEACAM20, CENPM, CES3, CFAP20DC, CFAP46, CFAP65, CGN, CHRNA2, CHRNB4, CIBAR1, CILK1, CLBA1, CLDN14, CLEC3A, CNOT12, CNTN2, COL14A1, COMMD2, COX6C, CRACR2A, CRISPLD2, CSDE1, CTSF, DCAF5, DDR1, DEFB1, DENND2B, DES, DGKI, DNAAF10, DOK3, DPY19L4, DPYD, DSEL, DST, DUSP6, E2F2, EHHADH, ELAC2, ELMOD1, ELSPBP1, EML6, EPN3, EXOC3, EXPH5, EYS, FAM111B, FAM151B, FAM221A, FAM234A, FAT1, FBXO10, FBXO47, FGA, FGB, FGG, FN1, FNDC7, FRMD5, GABRA1, GLI3, GLS2, GP5, GPC2, GPRC6A, GRAMD2B, GTF2H4, HDAC10, HIVEP1, HMCN2, HTN1, IFT172, IGSF10, IGSF11, IGSF3, IL20RA, IQCC, IRAG2, ITGB8, JPH2, KCNH8, KIAA0513, KIF14, KIF19, KLHDC4, KRIT1, KYNU, LCMT2, MACC1, MGME1, MICALL2, MIOS, MST1, MYO1F, MYRFL, NAA15, NAP1L4, NEK3, NGEF, NKX2-6, NOMO1, NR2C2, NRDE2, OPRM1, OR10Z1, OR13C3, OR13J1, OR1F1, OR5AK2, OR6V1, OSER1, OSR1, OVCH2, PAFAH2, PAX3, PCSK4, PDGFRA, PDLIM5, PDZD9, PGGT1B, PGPEP1L, PGR, PHLPP1, PIGQ, PITPNM3, PLEC, PLPBP, PMVK, PNMA8B, POC5, POP4, POU5F1B, PPEF2, PPP1R15B, PPP1R26, PPP2R3A, PPP3CC, PSME3, PSMG3, PTPN14, PTPRF, PTTG2, PYROXD2, RAD54L, RASGEF1B, RBM38, RBMXL1, REC114, ROCK1, RSPH3, RUNX1, SBF1, SCAMP2, SCNN1A, SDR39U1, SEC63, SEL1L2, SEMA5A, SEPTIN8, SERPINA5, SERPINE1, SERTAD1, SGO2, SH3TC2, SIDT1, SIPA1L3, SIRT4, SLC1A7, SLC25A12, SLC2A6, SLC3A2, SLC9C1, SLIT1, SLX9, SMARCA5, SMCHD1, SMYD4, SOD3, SPINK5, SPNS3, SPRR2F, SPRY4, SPSB4, SRSF4, SSTR3, STX2, SUZ12, SYNGR3, TAGAP, TATDN2, TBX1, TCF20, TCF7, TCF7L2, TCP11L1, TET1, TEX36, TGFB1, TICRR, TM7SF3, TMEM260, TMEM39B, TMEM62, TMEM63B, TMEM63C, TMEM81, TP53BP2, TRABD2A, TRAT1, TRIM17, TRPM2, TTC16, TUB, TUBD1, TXNRD1, TYRO3, TYW2, UGCG, UPB1, USP18, VANGL2, WDR3, WFDC10B, XIRP1, YLPM1, ZC3H10, ZC3H12D, ZC3HAV1, ZNF224, ZNF229, ZNF317, ZNF460, ZNF479, ZNF48, ZNF639, ZNF646, ZNF766

Column: pgen.1007667.s031.csv--Gene
Caption: SKAT-O results for 299 genes analyzed using functional variants only in the overall replication sample.Results are presented in rank-order from most significant to least significant.(CSV)  Click here for additional data file
Genes (290): ABCA4, ABCB11, ABCB6, ABHD13, ACKR4, ADM2, AGAP2, AGBL2, AHSG, AKR1C3, AKR1E2, ALS2CL, AMOTL2, ANKS6, ANKZF1, APOA4, ARHGAP9, ARV1, ATP13A5, ATP4B, AXDND1, BAAT, BAG3, BBOX1, BEND5, BRD8, BROX, BSDC1, C17orf67, C22orf42, C2orf80, C5AR1, C7orf57, CA6, CABYR, CALR3, CAMTA1, CCDC28B, CCDC88B, CCDC92, CCNI, CCNJL, CD177, CD1A, CDC25B, CDHR3, CDK3, CEACAM20, CENPM, CES3, CFAP20DC, CFAP46, CFAP65, CGN, CHRNA2, CHRNB4, CIBAR1, CILK1, CLBA1, CLDN14, CLEC3A, CNOT12, CNTN2, COL14A1, COMMD2, COX6C, CRACR2A, CRISPLD2, CSDE1, CTSF, DCAF5, DDR1, DEFB1, DENND2B, DES, DGKI, DNAAF10, DOK3, DPY19L4, DPYD, DSEL, DST, DUSP6, E2F2, EHHADH, ELAC2, ELMOD1, ELSPBP1, EML6, EPN3, EXOC3, EXPH5, EYS, FAM111B, FAM151B, FAM221A, FAM234A, FAT1, FBXO10, FBXO47, FGA, FGB, FGF8, FGG, FN1, FNDC7, FRMD5, GABRA1, GJA3, GLI3, GLS2, GNPDA1, GP5, GPC2, GPRC6A, GRAMD2B, GTF2H4, HDAC10, HIVEP1, HMCN2, HTN1, IFT172, IGSF10, IGSF11, IGSF3, IL20RA, IQCC, IRAG2, ITGB8, JPH2, KCNH8, KIAA0513, KIF14, KIF19, KLHDC4, KRIT1, KYNU, LCMT2, MACC1, MGME1, MICALL2, MIOS, MRAP2, MST1, MYO1F, MYRFL, NAA15, NAP1L4, NEK3, NGEF, NKX2-6, NOMO1, NR2C2, NRDE2, OPRM1, OR10Z1, OR13C3, OR13J1, OR1F1, OR5AK2, OR6V1, OSER1, OSR1, OVCH2, PAFAH2, PAX3, PCSK4, PDGFRA, PDLIM5, PDZD9, PGGT1B, PGPEP1L, PGR, PHLPP1, PIGQ, PITPNM3, PLEC, PLPBP, PMVK, PNMA8B, POC5, POP4, POU5F1B, PPEF2, PPP1R15B, PPP1R26, PPP2R3A, PPP3CC, PSME3, PSMG3, PTPN14, PTPRF, PTTG2, PYROXD2, RAD54L, RASGEF1B, RBM38, RBMXL1, REC114, ROCK1, RSPH3, RUNX1, SBF1, SCAMP2, SCNN1A, SDR39U1, SEC63, SEL1L2, SEMA5A, SEPTIN8, SERPINA5, SERPINE1, SERTAD1, SGO2, SH3TC2, SIDT1, SIPA1L3, SIRT4, SLC1A7, SLC25A12, SLC2A6, SLC3A2, SLC9C1, SLIT1, SLX9, SMARCA5, SMCHD1, SMYD4, SOD3, SPINK5, SPNS3, SPRR2F, SPRY4, SPSB4, SRSF4, SSTR3, STX2, SUZ12, SYNGR3, TAGAP, TATDN2, TBX1, TCF20, TCF7, TCF7L2, TCP11L1, TET1, TEX36, TGFB1, TICRR, TM7SF3, TMEM260, TMEM39B, TMEM62, TMEM63B, TMEM63C, TMEM81, TMEM9B, TNFAIP8, TP53BP2, TRABD2A, TRAT1, TRIM17, TRPM2, TTC16, TUB, TUBD1, TXNRD1, TYRO3, TYW2, UGCG, UPB1, USP18, VANGL2, WDR3, WFDC10B, XIRP1, YLPM1, ZC3H10, ZC3H12D, ZC3HAV1, ZNF224, ZNF229, ZNF317, ZNF460, ZNF479, ZNF48, ZNF639, ZNF646, ZNF766
